Paper: PMC7966986
Source: Rummagene, which extracts columns of genes from supplementary tables. Genes are given as human symbols even where the study used another organism, and not in the table's order.

Column: main.nxml--Variables
Caption: than each m6A regulator alone (Fig. S5). The 95% confidence intervals were listed in **Table 2**  Area Under the ROC Curve of 6-months survivalLowerm6AscoreIGF2BP2IGF2BP3YTHDF1YTHDF2YTHDC1HNRNPCVIRMAMETTL3WTAP
Genes (9): IGF2BP2, HNRNPC, YTHDF2, YTHDF1, WTAP, YTHDC1, IGF2BP3, VIRMA, METTL3
